Gene lists read by software from the paper's tables and supplementary files (Rummagene). Names were converted to human gene symbols, whatever the organism studied; row order is not kept.

Genes (13): CYP3A4, AGXT, HSPA2, AFP, BAAT, SERPINA1, ALB, HSPA1A, HSPA5, CYP3A7, RPLP0, HAO2, HSPA1B
Column: 13287_2026_5365_MOESM2_ESM.pdf-2-Unnamed_0

Paper: PMC13718072
